Source: Rummagene, which extracts columns of genes from supplementary tables. Genes are given as human symbols even where the study used another organism, and not in the table's order.

Genes (12): BEX1, BEX3, CALCA, CD99, IRX2, MAGED4, MYC, OLFM1, SPOCK1, TFF3, TSPAN8, UCHL1
Column: bioengineering-12-00504.nxml-Table_2-Protein

Genes (43): ALDH1A1, BEX1, BEX3, CALCA, CBLN1, CD99, CEACAM6, CES1, CNTN2, COL4A5, CORO2B, CTNND2, DLK1, GHRH, GLYATL3, IRX2, MAGEA9, MAGED4, MAL, MYC, NEFL, NEUROG1, NNAT, OLFM1, OTX2, PAGE5, PENK, PHOX2B, PLPPR4, PTN, RPS4Y1, SEZ6L, SLC1A7, SMC1B, SOX3, SPOCK1, SPP1, TFF3, TSPAN8, UCHL1, UGT1A6, XAGE1A, XAGE1B
Column: bioengineering-12-00504.nxml-Table_3-Ensembl_ID; bioengineering-12-00504.nxml-Table_3-Symbol

Paper: PMC12108737
